Gene lists read by software from the paper's tables and supplementary files (Rummagene). Names were converted to human gene symbols, whatever the organism studied; row order is not kept.

Genes (5): GLI1, GLI2, GLI3, PRKAR2B, PTCH1
Column: Data_Sheet_1.docx-6-A_TCGA_dataset; Data_Sheet_1.docx-6-B_GSE20685
Caption: The study design of the current study is described in **Supplementary Material ESM 1**  Click here for additional data file

Paper: PMC8548881
